Source: Rummagene, which extracts columns of genes from supplementary tables. Genes are given as human symbols even where the study used another organism, and not in the table's order.

Genes (7): KLHL1 PTGR1 CLMN SHISA6 PTPRB ITPK1 CROT
Column: tp201113a.nxml--Closest_gene
Caption: We tested 2 577 6**4**  Genetic markers showing top 10 SNPs within each hostility scale across four measurementsSHISA6CROTCLMNLTB4DHPTPRBITPK1KLHL1

Paper: PMC3309462
